Paper: PMC6005571
Source: Rummagene, which extracts columns of genes from supplementary tables. Genes are given as human symbols even where the study used another organism, and not in the table's order.

Column: pone.0198935.s021.xlsx-Sheet1-Unnamed_1
Caption: IPA Functional overrepresentation of Salmon module.(XLSX)  Click here for additional data file
Genes (133): ABCB1, ACAD11, ACAD9, ACER2, ALDH1A2, ANAPC10, APMAP, ARMC8, ARMCX5, ATE1, BBS7, BLOC1S6, BPHL, BTF3, C9orf78, CBR4, CCDC59, COG4, COIL, COL1A1, COL1A2, COPB2, COQ7, CPPED1, CRABP2, CRYZ, CTR9, CYFIP1, DCN, DDX1, DDX10, DDX21, DHX29, DHX9, DNAJC10, DNAJC2, DNAJC8, DYNC2LI1, EMC2, EXOC2, EXOC3, FAHD1, FBXL4, FRG1, GLYR1, GNL3, GNL3L, GTF2F2, GTPBP4, GTPBP8, HAT1, HDAC2, HIBCH, HNRNPAB, HSPA9, HTATSF1, HUS1, ID1, IFT57, IFT81, KCNK13, KLHDC9, LARP7, LYRM2, MAGEH1, MED28, MED30, METTL14, MICU2, MMACHC, MMUT, MPV17, MRPS18C, MTMR2, MTO1, NAP1L4, NBN, NDUFA9, NR2C2AP, NUCLEOLIN, OMG, OVOL2, PA2G4, PHYHIPL, PLEK, POLR2B, PPP1R7, PPP2R3C, PRDX4, PRMT3, PRMT6, PRPS2, PSMA4, PSMD10, PSMD5, PWP1, RABL3, RECQL, RNASE4, RNF145, RNF7, RPAP2, RPAP3, RPF2, RPP38, RSPH3, SCAF8, SCAPER, SCFD1, SEC23B, SEC23IP, SERPINB6, SET, SF3B2, SMU1, SNX2, SPCS1, STAMBP, SUPT16H, TAF9, TARS1, THRAP3, THUMPD3, TIMCC, TSN, UBA5, VMA12, YES1, ZFAND1, ZFP1, ZNF143, ZNF235, ZNF878

Column: pone.0198935.s021.xlsx-Sheet1-Unnamed_8
Caption: IPA Functional overrepresentation of Salmon module.(XLSX)  Click here for additional data file
Genes (5): ABCB1, ALDH1A2, HDAC2, MTMR2, NBN

Column: pone.0198935.s008.xlsx-Sheet1-Unnamed_1
Caption: overrepresentation analysis using IPA found enrichment in our 15 significant modules (detailed information in **S8**)  IPA Functional overrepresentation of Antiquewhite1 module.(XLSX)  Click here for additional data file
Genes (19): B4GALT4, DAND5, OAZ2, ORMDL1, OSBPL2, PAIP2B, PRIM2, RAB3IP, RIMS4, SLC35F3, SPATA2, SUDS3, THAP11, TMEM164, TRAPPC5, TSPAN33, URGCP, WFDC1, YES1

Column: pone.0198935.s010.xlsx-Sheet1-Unnamed_1
Caption: IPA Functional overrepresentation of Black module.(XLSX)  Click here for additional data file
Genes (293): ABCA1, ABHD5, ACER3, ADAM9, ADIPOR2, AFF4, AFG3L2, AHNAK, ANKRD12, ANKRD34B, AP5M1, APAF1, APBB2, APH1B, ARFGEF1, ARID4B, ARIH1, ARL5B, ARRDC3, ASB7, ASXL1, ATF1, ATM, ATP11C, ATP7A, ATXN3, BACH1, BACH2, BCL6, BHLHE22, BIVM, BMPR1A, BRAF, BRDT, CA13, CACHD1, CAMSAP2, CAPN7, CASP8AP2, CAVIN2, CCSER2, CD302, CDC37L1, CDYL, CIRSR, CITED2, CLIC5, CLIP4, CLOCK, CNEP1R1, COMMD3-BMI1, CPEB2, CPEB3, CPEB4, CPM, CPNE3, CPSF6, CRIM1, CSGALNACT2, CSMD3, CTDP1, CXXC4, CYP51A1, DAB1, DCAF12, DCBLD2, DCK, DDIT4, DDX19A, DDX3X, DDX5, DDX6, DENND1B, DGKE, DGKK, DMD, DMXL1, DRAM2, EAF1, EDEM3, EEA1, EFR3A, EIF2AK3, ELK3, ELMOD2, ENAH, EPC2, ERO1B, ETNK1, ETNPPL, EVI5, FAM133B, FAM13B, FBXL3, FBXO30, FBXO45, FCHO2, FDX1, FKBP14, FRMD6, FSD1L, FUT9, GABPA, GDPD1, GGNBP2, GJB6, GLS, GNPNAT1, GOLIM4, GOLM2, GPATCH2, GPKOW, GPR137C, GPR22, GSK3B, HCN4, HERPUD2, HIPK3, HLTF, HMGCLL1, HNRNPUL2, HTRA1, ID1, IFT80, IGIP, IKBIP, ILRUN, INSIG2, ISG20L2, ITGA4, ITPRID2, ITSN2, JADE1, JRKL, KDM7A, KIF21A, KLHDC10, KLHL24, LATS1, LEMD3, LIFR, LSM14A, LYSMD3, MAML1, MAN2A1, MBD2, MBNL1, MCL1, MECP2, MEF2A, MEX3C, MITF, MLLT3, MON1B, MSI2, MTDH, MYLIP, MYO9A, NAA16, NAA30, NAB1, NABP1, NADK2, NCOA7, NCOR1, NHLRC2, NOVA1, NUFIP2, OAZ1, OSGIN2, PALM2AKAP2, PCMTD1, PCMTD2, PCNX1, PDLIM5, PHIP, PIAS2, PIK3R1, PKD2L2, PKIA, PKN2, PPP6R3, PPTC7, PRKAR2A, PRPF18, PTBP2, PURG, PWWP3B, RAB9B, RALGAPA1, RALGAPB, RAPH1, RASAL2, RB1, RBM48, RC3H1, RC3H2, RGMB, RIMKLB, RIMOC1, RIMS2, RIOK3, RNF6, RO60, RPS6KA3, RPS6KB1, RSBN1, RSBN1L, RSF1, SAP30, SAV1, SEC24A, SGPP1, SH3BGRL2, SHE, SHISA2, SLAIN2, SLC25A25, SLC33A1, SLK, SMAD1, SMC3, SMURF2, SNAP25, SOCS6, SORBS1, SOS2, SOWAHC, SOX11, SPAG9, SPOP, STAG2, STRN3, STXBP5, STXBP5L, STYX, SUCO, SUMF1, SUPT7L, SUZ12, TADA1, TAOK1, TASOR, TBC1D30, TCERG1L, TCP11L2, TENT4B, TERF1, TEX30, TLE1, TLNRD1, TMEM255A, TMTC1, TOB1, TOP2B, TOR1AIP1, TP53INP1, TRIM2, TRIP12, TRPS1, TSC22D2, TSC22D3, TSHZ3, TTC9C, UBE4A, UBR3, UBXN2A, URI1, USP25, USP31, USP45, VPS37A, VPS54, WDR20, WTAP, YES1, YIPF6, YOD1, YTHDC2, ZC3H12C, ZDHHC17, ZDHHC20, ZFP2, ZFP62, ZMYM2, ZNF106, ZNF189, ZNF280D, ZNF397, ZNF503, ZNF560, ZNRF2, ZSWIM6

Column: pone.0198935.s010.xlsx-Sheet1-Unnamed_10
Caption: IPA Functional overrepresentation of Black module.(XLSX)  Click here for additional data file
Genes (6): DAB1, DMD, GSK3B, PRKAR2A, RB1, RIMS2

Column: pone.0198935.s017.xlsx-Sheet1-Unnamed_8
Caption: IPA Functional overrepresentation of Midnightblue module.(XLSX)  Click here for additional data file
Genes (12): CCND2, CFLAR, CYP26B1, EFNA2, EFNB1, FOSB, HMOX1, ID3, PARP1, PEX5, RBFOX2, SLC24A4

Column: pone.0198935.s017.xlsx-Sheet1-Unnamed_10
Caption: IPA Functional overrepresentation of Midnightblue module.(XLSX)  Click here for additional data file
Genes (9): AUTS2, CCND2, CLIP1, CYP26B1, EFNB1, FOSB, HMOX1, ID3, PBX2

Column: pone.0198935.s018.xlsx-Sheet1-Unnamed_8
Caption: IPA Functional overrepresentation of Paleturquoise module.(XLSX)  Click here for additional data file
Genes (13): ADORA1, CEBPA, FOXJ1, HS6ST1, IRS2, ITSN1, LIMK1, NDST1, PACSIN1, PTPN11, SLC25A12, SOCS7, TRPV4

Column: pone.0198935.s016.xlsx-Sheet1-Unnamed_8
Caption: IPA Functional overrepresentation of Lightcyan module.(XLSX)  Click here for additional data file
Genes (12): BCL2L11, BCL2L2, CLN8, GNA13, HTR1B, JUN, NFIB, NT5E, PPP1R15A, SLC5A3, SYN3, TRIO

Column: pone.0198935.s016.xlsx-Sheet1-Unnamed_10
Caption: IPA Functional overrepresentation of Lightcyan module.(XLSX)  Click here for additional data file
Genes (7): BCL2L11, CHRM2, HTR1B, IRS1, JUN, PPP1R15A, SLC2A3

Column: pone.0198935.s022.xlsx-Sheet1-Unnamed_8
Caption: overrepresentation analysis using IPA found enrichment in our 15 significant modules (detailed information in S8–**S22**)  IPA Functional overrepresentation of Steelblue module.(XLSX)  Click here for additional data file
Genes (5): ACTB, GBP2, SMARCB1, TFB1M, VTN

Column: pone.0198935.s009.xlsx-Sheet1-Unnamed_8
Caption: IPA Functional overrepresentation of Antiquewhite4 module.(XLSX)  Click here for additional data file
Genes (7): CORT, ELP1, EMX1, EPG5, FASN, S100A4, TNR

Column: pone.0198935.s011.xlsx-Sheet1-Unnamed_1
Caption: IPA Functional overrepresentation of Blue module.(XLSX)  Click here for additional data file
Genes (558): AASS, ABCB7, ABHD13, ABHD17B, ABHD3, ABI1, ACAT2, ACBD5, ACTR6, ACVR1C, ADAM10, AFTPH, AGPS, AKAP10, ALCAM, ANKLE2, AP3M1, AP3S1, APOO, ARAF, ARFIP1, ARHGAP29, ARL13B, ARL14EP, ARL4A, ASB4, ATF2, ATG5, ATP6V0E1, ATRX, B4GALT6, BCL10, BICD1, BMP2, BMPR1B, BMPR2, BPNT1, BPNT2, C1D, C21orf91, C5orf24, C9orf40, CAB39, CACNB4, CACYBP, CADM2, CALCRL, CAPRIN1, CARF, CASD1, CAV2, CBFB, CBLL1, CCDC88A, CCNC, CCNG1, CCNI, CD164, CD38, CD55, CDC50A, CDC73, CDH12, CDH2, CDKN2AIP, CENPW, CEP170, CEP290, CEP57, CERT1, CETN3, CFL2, CHIC1, CHM, CHMP1B, CHMP2B, CIAO2A, CISD2, CLCN3, CLDN1, CLINT1, CNOT6, CNOT6L, CNOT7, CNTNAP2, COL25A1, CPOX, CRBN, CRIPT, CRLS1, CTDSPL2, CTTNBP2NL, CUL5, CWF19L2, CYP1B1, CYRIB, DCDC2, DCUN1D1, DENND10, DENND2A, DENND4A, DEPTOR, DHX40, DIMT1, DLC1, DNAJB11, DNAJB9, DNM1L, DR1, DRC8, DUSP19, DZIP3, EDIL3, EEF1E1, EIF3A, EIF4G2, EIF5, ELAVL1, ELAVL2, ELAVL4, ENPP4, EPM2AIP1, ERLIN2, ERP44, ESCO1, ESF1, ESYT2, FAM107A, FAM117B, FAM174A, FAM204A, FAR1, FEM1C, FERMT2, FGD4, FIBIN, FMN1, FMN2, FMNL2, FMR1, FNIP1, FOXC1, FOXO1, FPGT, FRMPD4, FSTL5, FUNDC1, FZD3, GABRA1, GABRB2, GABRG1, GATAD1, GCA, GCLC, GDAP1, GGPS1, GINM1, GLMN, GLRB, GLRX2, GLUL, GMFB, GMPS, GNAI1, GNAI3, GNPDA2, GOLGA7, GOSR1, GPBP1, GPHN, GPM6A, GPM6B, GPR155, GTF2A1, GUCY1A2, GULP1, HAUS1, HCCS, HCN1, HECW1, HEPH, HES1, HEY1, HIF1A, HNRNPA0, HNRNPF, HNRNPH2, HNRNPLL, HS6ST2, HSPA13, HTR2C, HTR3A, HYCC2, ID1, ID4, IDI1, IDS, IGF1, IKZF5, IL1RAP, IMP3, IMPA1, IMPACT, INPP4B, INTS12, IPMK, IRAK1BP1, IREB2, ITCH, ITGA9, ITGAV, ITGB1, KATNBL1, KBTBD7, KBTBD8, KCND2, KDELR2, KDM4C, KDM5A, KIF16B, KIF5B, KLHL7, KPNA3, KRAS, KRT222, KTI12, LARP4, LCORL, LEPROTL1, LIMS1, LIN7C, LMBR1, LMBRD1, LNPEP, LPGAT1, LSM8, LTN1, LUZP2, MAF, MAGT1, MAP2, MAP7D2, MAPRE1, MATR3, MBLAC2, MBNL2, MCTP1, MDGA2, MED21, MED7, METTL5, MEX3B, MFAP3L, MGST1, MIMS1, MINDY3, MME, MMGT1, MMP16, MOSPD1, MOSPD2, MPDZ, MPV17L, MTMR10, MTTP, MZT1, NAA50, NAMPT, NANP, NAP1L2, NAP1L3, NAP1L5, NAPG, NEK7, NEMF, NETO2, NFATC3, NFE2L2, NFYB, NIPA2, NOX1, NPAT, NR2F1, NR2F2, NRARP, NRAS, NRBF2, NRXN1, NTS, NUDT11, NUDT4, NUP153, OGFRL1, OGN, ORC4, OSBPL8, OSTM1, OXR1, PAFAH1B2, PAIP1, PAIP2, PAK3, PALS1, PANK1, PANK3, PAPOLG, PAWR, PBRM1, PCNP, PDCD10, PDCD6IP, PDCL, PDE12, PDGFC, PDIK1L, PDS5B, PDZD8, PERP, PEX13, PGAP1, PGGT1B, PICALM, PIK3C2A, PIKFYVE, PIP4P2, PLA2G12A, PLAA, PLAGL1, PLSCR4, PMEPA1, PNPLA8, PNRC2, POLR3F, POLR3K, PPARGC1A, PPFIA2, PPIG, PPM1K, PPP1CB, PPP1R14C, PPP1R2, PPP2R5A, PPP3CB, PRDM16, PRELID3B, PRKAR1A, PRKCI, PRLR, PRRG1, PTBP3, PTP4A1, PTP4A2, PURB, QKI, RAB11A, RAB21, RAB33B, RAB39B, RAB3GAP2, RAB4A, RAB5A, RAMAC, RANBP6, RANBP9, RAP1A, RAP1B, RAP2C, RASA1, RASA2, RB1CC1, RBBP6, RBFOX1, RBM26, RBM7, RCAN2, RDH14, RDX, REPS2, RETREG1, RFX3, RHOBTB3, RLIM, RNF103, RNF11, RNF111, RNF128, RNF146, RNF149, RNF168, RNF170, RNF214, RORB, RPE, RPS6KA6, RRAS2, RSPRY1, RWDD4, RYK, SACM1L, SAR1B, SBDS, SCOC, SCP2, SCRG1, SDC2, SDCBP, SDE2, SEC62, SEL1L, SEMA3A, SEMA3C, SEMA3D, SERP1, SGMS1, SH3BGRL, SH3GLB1, SHOC2, SHPRH, SIRT1, SLC18A2, SLC30A5, SLC35A5, SLC35E3, SLC4A10, SLC7A11, SLC9D1, SLITRK2, SLITRK4, SMIM15, SNAP91, SNTG1, SNX13, SNX16, SNX18, SOAT1, SOX9, SP3, SPOCK3, SPPL2A, SPRY1, SPTSSA, SPTY2D1, SRP54, ST8SIA4, STAM2, STX12, SVIP, SYAP1, SYNCRIP, SYPL1, TASOR2, TBC1D15, TBL1XR1, TBPL1, TCEAL1, TFB2M, TFG, TGFBR1, THOC2, TIMP3, TJP1, TLCD4, TM2D1, TM9SF3, TMED5, TMED7, TMEFF1, TMEM106B, TMEM128, TMEM165, TMEM167A, TMEM168, TMEM33, TMEM41B, TMEM47, TMEM50B, TMEM64, TMEM65, TMEM70, TMEM87B, TMPO, TMX1, TMX4, TOGARAM1, TOP1, TOPORS, TOX3, TPD52, TPD52L2, TRAM1, TRAPPC13, TRMT10A, TSLIG2, TSPAN12, TTC32, TUBGCP5, TVP23B, UBA6, UBE2D3, UBE2G1, UBE2J1, UBE2V2, UBE3A, UBL3, UBQLN1, UBQLN2, UFM1, UGDH, URB2, USO1, USP1, USP32, USP33, USP8, UTRN, VAMP7, VBP1, VEZF1, VPS4B, VSNL1, VSTM2A, WDR37, WDR44, WWTR1, XIAP, YES1, YME1L1, YTHDC1, YTHDF1, YTHDF3, YY1, ZBTB21, ZBTB41, ZC2HC1A, ZCCHC10, ZDHHC2, ZDHHC21, ZFAND5, ZFAND6, ZFP36L1, ZFX, ZMPSTE24, ZNF148, ZNF226, ZNF281, ZNF326, ZNF354C, ZNF367, ZNF420, ZNF563, ZNF569, ZNF644, ZNF654, ZNF711, ZNF770, ZNF800, ZRSR2, ZXDB

Column: pone.0198935.s011.xlsx-Sheet1-Unnamed_10
Caption: IPA Functional overrepresentation of Blue module.(XLSX)  Click here for additional data file
Genes (12): GABRA1, GABRB2, HCN1, HIF1A, IGF1, ITGB1, KCND2, KRAS, PERP, RASA1, RBFOX1, TJP1

Column: pone.0198935.s020.xlsx-Sheet1-Unnamed_8
Caption: IPA Functional overrepresentation of Powderblue module.(XLSX)  Click here for additional data file
Genes (5): BAD, CCNF, GAN, NLGN2, UNC119

Column: pone.0198935.s014.xlsx-Sheet1-Unnamed_8
Caption: IPA Functional overrepresentation of Darkred module.(XLSX)  Click here for additional data file
Genes (10): ACAT1, FXN, GMEB1, GNAO1, GRM2, NTN3, OMA1, PARK7, PENK, SIL1
